Paper: PMC13796198
Source: Rummagene, which extracts columns of genes from supplementary tables. Genes are given as human symbols even where the study used another organism, and not in the table's order.

Column: Supplementary_file_2.DOCX-1-Unnamed_0
Genes (10): CCR2 TNFRSF1B VEGFA CRP IL1B TNFRSF1A IL6R IL6 TNF CCL2
